Paper: PMC8431517
Source: Rummagene, which extracts columns of genes from supplementary tables. Genes are given as human symbols even where the study used another organism, and not in the table's order.

Column: ijms-22-09372.nxml--Gene_Symbol
Caption: target exhibited the highest degree (31) and is considered as a hub target protein (**Table 3**)  The degree value of 60 target proteinsCYP17A1ADKPLA2G4APLGPNPSHHSCDPRKCASPHK2ACP1CA2DHODHEHMT2GPBAR1MIFRARBTYMPEHMT1NOD1PRF1PTGER2PTPN2PARP2HSD11B2RORCEBPPLA2G2ARORASLC22A6PPARD
Genes (29): ABCB1, ADA, ADORA2A, ADORA3, AKT1, AR, CCND1, CDA, CNR1, CNR2, CYP19A1, DNMT3B, ESR1, ESR2, GABBR1, GAPDH, HMGCR, HSPA5, HSPA8, PARP1, PPARA, PPARG, PTGER4, S1PR1, S1PR3, SHBG, TLR4, TRPV1, VDR

Column: ijms-22-09372.nxml--Gene_Symbol_1
Genes (30): ACP1, ADK, CA2, CYP17A1, DHODH, EBP, EHMT1, EHMT2, GPBAR1, HSD11B2, MIF, NOD1, PARP2, PLA2G2A, PLA2G4A, PLG, PNP, PPARD, PRF1, PRKCA, PTGER2, PTPN2, RARB, RORA, RORC, SCD, SHH, SLC22A6, SPHK2, TYMP
